Source: Rummagene, which extracts columns of genes from supplementary tables. Genes are given as human symbols even where the study used another organism, and not in the table's order.

Genes (357): ABCD3, ABI1, ADGRL2, AFDN, AGL, AIFM1, ALB, ALYREF, ANKFY1, ARAP1, ARF4, ARHGAP39, ARHGEF6, ARHGEF7, ARL1, ASAP2, ATP5F1A, ATP5F1B, ATP5F1C, BAG2, BAIAP2, BCLAF1, BLOC1S2, BRK1, C1QBP, CAD, CAMSAP3, CAPZA1, CAPZB, CARNMT1, CBL, CBLB, CCT2, CCT3, CCT4, CCT5, CCT6A, CCT7, CCT8, CDC42, CDK1, CIRBP, CLASP2, CLCC1, CLNS1A, CLTC, CMBL, COPRS, CSN2, CSN3, CSNK1A1, CYFIP1, CYFIP2, DCTN1, DCTN2, DDX3X, DHX15, DLAT, DNAJA1, DNM3, DOCK1, DOCK4, DOK1, DPM1, DUT, E2F7, EEF1A1, EEF1B2, EEF1D, EEF1G, EIF2AK3, EIF3A, EIF3B, EIF3D, EIF3E, EIF3F, EIF3G, EIF3H, EIF3I, EIF4B, ELMO2, ERH, ERLIN2, EXOSC6, FBL, FLNA, GAPDH, GID8, GIT1, GIT2, GSTP1, H1-10, HNRNPA1, HNRNPA2B1, HNRNPA3, HNRNPAB, HNRNPD, HNRNPH1, HNRNPH2, HNRNPK, HNRNPL, HNRNPM, HNRNPR, HNRNPU, HPRT1, HSBP1, HSP90AA1, HSP90AB1, HSPA4, HSPA5, HSPA8, HSPA9, HSPD1, HSPH1, IGF2BP1, ILF2, ILF3, IPO11, IPO8, IRS4, IVNS1ABP, JAK1, KARS1, KATNA1, KHDRBS1, KPNA2, KPNB1, KRT1, KRT10, KRT2, KRT5, KRT9, LALBA, LSM4, MAIP1, MAP1B, MAP3K7, MBD3, MCM7, MDN1, MINK1, MOB2, MRM3, MYCBP, MYH10, MYH9, MYL6, NAP1L1, NCK1, NCKAP1, NHS, NHSL1, NHSL2, NHSL3, NPM1, NTPCR, NUCLEOLIN, OAT, OBI1, OTUD4, P4HB, PABPC1, PABPC4, PAK1, PAK2, PAK3, PCBP1, PCBP2, PDHA1, PDHB, PEX5, PGAM5, PHB1, PHB2, PHGDH, PHKA2, PHKB, PIK3AP1, PLBD2, PPM1B, PRDX1, PRDX2, PRDX4, PRDX6, PRKDC, PRMT1, PRMT5, PRPF31, PRRC2A, PRSS3, PSMA2, PSMA4, PSMA5, PSMB1, PSMB2, PSMB4, PSMB5, PSMC1, PSMC2, PSMC3, PSMC5, PSMC6, PSMD11, PSMD12, PSMD13, PSMD14, PSMD2, PSMD3, PSMD4, PTS, QPCT, QPCTL, RAN, RANBP10, RAPH1, RBM10, RBM15, RBM39, RCN2, RIOK1, RPL10, RPL10A, RPL11, RPL12, RPL13, RPL19, RPL21, RPL22, RPL23, RPL23A, RPL24, RPL27, RPL27A, RPL28, RPL3, RPL30, RPL31, RPL32, RPL35, RPL36, RPL38, RPL5, RPL6, RPL7A, RPL8, RPL9, RPLP0, RPLP2, RPS11, RPS13, RPS14, RPS15, RPS15A, RPS16, RPS18, RPS19, RPS2, RPS20, RPS23, RPS24, RPS25, RPS27, RPS28, RPS3, RPS3A, RPS4X, RPS6, RPS7, RPS8, RPS9, RTRAF, RUVBL1, RUVBL2, SACK1H, SELENOH, SEMA6A, SEMA6D, SERBP1, SF3B1, SF3B2, SF3B3, SF3B4, SF3B5, SF3B6, SFPQ, SH3PXD2A, SH3PXD2B, SKP1, SLC25A1, SLC25A10, SLC25A11, SLC25A12, SLC25A13, SLC25A24, SLC25A3, SLC25A5, SNRPA1, SNRPD1, SNRPD2, SNRPD3, SNRPE, SNRPG, SOS1, SOS2, SPIN1, SPINDOC, SPTAN1, SPTBN1, SRSF3, SRSF7, SSB, SSBP1, STAT3, STK38, STK38L, STOML2, STRAP, SYNCRIP, SYNJ1, TAB1, TCP1, TENM1, THRAP3, TMOD3, TNIK, TNK2, TRIM21, TTC28, TUBB, TUBB4A, TUBB6, TXN, TXNDC12, UNC45A, USP15, VCP, VIM, WARS1, WAS, WASF1, WASF2, WASL, WDR26, WDR77, WIPF1, WIPF2, WIPF3, XPNPEP3, XPO1, YBX1, YTHDF2, YWHAB, YWHAE, YWHAG, YWHAH, YWHAQ, YWHAZ
Column: 41467_2021_21873_MOESM5_ESM.xlsx-MSDATADIA_Fig5A-C-PreyGene
Caption: PPI profiles. The color code represents the PPI strength (SWATH score). The bait nomenclature 1|2|**3**  Supplementary Data 3

Genes (437): ABI1, ACTA1, ACTBL2, ACTR1A, ACTR1B, ADGRL2, ADGRV1, AFDN, AGL, AIFM1, AIMP2, ANKFY1, ARAP1, ARF1, ARF3, ARF4, ARHGAP39, ARHGEF6, ARHGEF7, ARL1, ASAP2, ATAD3A, ATP2A1, ATP5F1A, ATP5F1B, ATP5F1C, BAG2, BAIAP2, BCLAF1, BLOC1S2, BRK1, C1QBP, CAD, CALM2, CAMSAP3, CAPZA1, CAPZB, CARNMT1, CASKIN2, CBL, CBLB, CCT2, CCT3, CCT4, CCT5, CCT6A, CCT7, CCT8, CDC42, CDK1, CDK9, CIRBP, CLCC1, CLNS1A, CLTC, CMBL, COPG1, COPRS, CSNK1A1, CSNK1D, CSNK1E, CYFIP1, CYFIP2, DCTN2, DCTN3, DDX39A, DDX3X, DHCR7, DHX15, DLAT, DNM2, DNM3, DOCK1, DOCK4, DOK1, DPM1, DPY19L1, DUT, E2F7, EEF1A1, EEF1B2, EEF1D, EEF1E1, EEF1G, EHD1, EHMT2, EIF3B, EIF3CL, EIF3D, EIF3E, EIF3F, EIF3G, EIF3H, EIF3I, EIF3L, EIF4B, ELMO1, ELMO2, ERH, FLNA, G3BP1, GAPDH, GAR1, GID8, GIT1, GIT2, GSTM2, GSTP1, H1-10, H1-2, H2AC1, H2AC19, H2AC21, H2AC8, H2AZ1, H2AZ2, H2BC3, H2BC5, H4C11, HNRNPA1, HNRNPA2B1, HNRNPA3, HNRNPAB, HNRNPC, HNRNPD, HNRNPF, HNRNPH1, HNRNPH2, HNRNPK, HNRNPL, HNRNPM, HNRNPR, HNRNPU, HPRT1, HSBP1, HSP90AA1, HSP90AB1, HSPA1B, HSPA4, HSPA4L, HSPA5, HSPA8, HSPA9, HSPD1, HSPH1, HTATSF1, IGF2BP1, IGF2BP3, ILF2, ILF3, IPO8, IRS4, IVNS1ABP, JAK1, KARS1, KATNA1, KHDRBS1, KPNA2, KPNB1, LDHB, MAIP1, MAP1B, MAP3K7, MARS1, MCM3, MCM7, MCTS1, MINK1, MLH3, MOB1A, MOB2, MRPS27, MRPS28, MRPS9, MYCBP, MYH10, MYH9, MYL12B, MYL6, NASP, NCK1, NCKAP1, NHS, NHSL1, NHSL2, NHSL3, NME1, NME2, NONO, NPM1, NSUN2, NTPCR, NUCB1, NUCLEOLIN, OAT, OBI1, OTUD4, PABPC1, PAK1, PAK2, PAK3, PCBP1, PCBP2, PDHA1, PDHB, PECAM1, PEX5, PFKFB3, PGAM5, PHB1, PHB2, PHF5A, PHGDH, PHKA2, PHKB, PIK3AP1, PIK3R2, PLBD2, PPM1A, PPM1B, PPP1CA, PPP1CC, PPP1R10, PPP2R1A, PRDX1, PRDX2, PRDX3, PRDX4, PRDX6, PRKDC, PRMT1, PRMT5, PRMT8, PRPF31, PRPF6, PRRC2A, PSAT1, PSMA2, PSMA3, PSMA4, PSMA5, PSMB1, PSMB2, PSMB4, PSMB5, PSMC1, PSMC2, PSMC3, PSMC4, PSMC5, PSMC6, PSMD11, PSMD12, PSMD13, PSMD2, PSMD3, PSMD6, PSMD8, PTMA, PTS, QPCT, QPCTL, RAN, RAPH1, RBBP4, RBM10, RBM14, RBM15, RBM39, RBMX, RCN2, RFC5, RHEB, RIOK1, RPL10, RPL10A, RPL11, RPL12, RPL13, RPL13A, RPL15, RPL17, RPL18, RPL18A, RPL19, RPL21, RPL23, RPL23A, RPL24, RPL26, RPL27, RPL27A, RPL28, RPL29, RPL3, RPL30, RPL31, RPL32, RPL34, RPL35, RPL36, RPL36A, RPL38, RPL5, RPL6, RPL7, RPL7A, RPL8, RPL9, RPLP0, RPLP2, RPS10-NUDT3, RPS11, RPS12, RPS13, RPS14, RPS15A, RPS16, RPS18, RPS19, RPS2, RPS20, RPS23, RPS24, RPS25, RPS26, RPS27, RPS28, RPS3, RPS3A, RPS4X, RPS5, RPS6, RPS7, RPS8, RPS9, RTRAF, RUVBL1, S100A9, SACK1H, SAP18, SEC16A, SELENOH, SEMA6A, SEMA6D, SERBP1, SF3B1, SF3B2, SF3B3, SF3B6, SFPQ, SH3PXD2A, SH3PXD2B, SLC16A1, SLC1A1, SLC25A1, SLC25A10, SLC25A11, SLC25A12, SLC25A13, SLC25A3, SLC25A4, SLC25A5, SLC25A6, SNRNP70, SNRPA1, SNRPB2, SNRPD1, SNRPD2, SNRPD3, SNRPE, SNRPG, SNRPN, SOS1, SOS2, SPIN1, SPIN3, SPINDOC, SPTAN1, SPTBN1, SRSF7, SSB, SSBP1, STAT3, STK38, STK38L, STOML2, SYNCRIP, SYNJ1, TAB1, TCP1, TENM1, THRAP3, THSD7A, TMOD3, TNIK, TNK2, TRIM21, TTC28, TUBA1A, TUBA1B, TUBA1C, TUBAL3, TUBB, TUBB2A, TUBB2B, TUBB3, TUBB4A, TUBB4B, TUBB6, TXN, TXNDC12, UBB, USP15, USP21, VIM, WARS1, WAS, WASF1, WASF2, WASL, WDR77, WIPF1, WIPF2, WIPF3, XPNPEP3, XPO1, XPOT, XRCC6, YBX1, YTHDF2, YWHAB, YWHAE, YWHAG, YWHAH, YWHAQ, YWHAZ
Column: 41467_2021_21873_MOESM5_ESM.xlsx-MSDATADDA_Fig5A-C-PreyGene
Caption: PPI profiles. The color code represents the PPI strength (SWATH score). The bait nomenclature 1|2|**3**  Supplementary Data 3

Genes (79): ABI1, ADGRL2, AFDN, ALB, ARAP1, ARHGAP39, ARHGEF6, ARHGEF7, ARL1, ASAP2, BAIAP2, BRK1, C1QBP, CAD, CARNMT1, CBL, CBLB, CDC42, CSNK1A1, CYFIP1, CYFIP2, DNM3, DOCK1, DOK1, DPM1, GIT1, GIT2, HSPA5, HSPH1, KRT9, MCM7, MINK1, NAP1L1, NCK1, NCKAP1, NHS, NHSL1, NHSL2, NHSL3, NTPCR, PAK1, PAK2, PAK3, PCBP1, PEX5, PIK3AP1, PLBD2, PRRC2A, RAN, RAPH1, RBM15, RPL22, RPL23, RPL24, RPS4X, RUVBL2, SACK1H, SEMA6A, SH3PXD2A, SH3PXD2B, SOS1, SYNJ1, TENM1, TNIK, TNK2, TTC28, UNC45A, VIM, WAS, WASF1, WASF2, WASL, WIPF1, WIPF2, WIPF3, YWHAB, YWHAE, YWHAG, YWHAQ
Column: 41467_2021_21873_MOESM8_ESM.xlsx-Fig5A-Prey

Genes (6): CBL, GIT1, NCKAP1, PAK1, SOS1, WASL
Column: 41467_2021_21873_MOESM8_ESM.xlsx-Fig5B-C-Prey

Paper: PMC7954794
